Paper: PMC8581979
Gene lists read by software from the paper's tables and supplementary files (Rummagene). Names were converted to human gene symbols, whatever the organism studied; row order is not kept.

Column: ao1c03424.nxml--stream
Caption: with different temperature levels, and a cold utility. The problem data are shown in **Table 5**  Streams and Cost Data for Case 3aH1H2H3H4H5H6C1C2C3C4C5C6C7C8C9C10HU1HU2CU
Genes (10): RLN2, C4A, C7, C12orf57, C6, C2, HMX1, C3, C5, C9
